Source: Rummagene, which extracts columns of genes from supplementary tables. Genes are given as human symbols even where the study used another organism, and not in the table's order.

Genes (16): KIR2DL4, NCR3, KIR2DL3, KIR2DS5, KIR2DS2, KIR2DS1, KIR2DL2, KIR2DL1, KIR3DS1, KLRB1, CD226, KLRK1, KIR2DS4, KIR3DL1, KIR3DL2, KIR2DS3
Column: fimmu-10-01114.nxml--Receptors
Caption: NK cells express a repertoire of activating and inhibitory receptors (**Table 2**)  Activating and inhibitory receptors on human NK cellsNKG2DCD94-NKG2CKIR2DL4KIR2DS1KIR2DS2KIR2DS3KIR2DS4KIR2DS5KIR3DS1NKp30NKp46NKp44DNAM-1KIR2DL1KIR2DL2KIR2DL3KIR3DL1KIR3DL2NKR-P1ACD94-NKG2AILT2 (CD85j)CD244(2B4)

Paper: PMC6531991
